Paper: PMC10553321
Gene lists read by software from the paper's tables and supplementary files (Rummagene). Names were converted to human gene symbols, whatever the organism studied; row order is not kept.

Column: pone.0290542.s002.xlsx-Sheet1-Supplementary_Table_1_Nanostring_PanCancer_Pathways_Panel_consists_of_770_genes
Caption: **S1 Table**  Nanostring PanCancer pathways panel consists of 770 genes.(XLSX)  Click here for additional data file
Genes (100): ABL1, ACVR1B, ACVR1C, ACVR2A, AKT1, AKT2, AKT3, ALK, ALKBH2, ALKBH3, AMER1, AMH, ANGPT1, APC, APH1B, AR, ARID1A, ARID1B, ARID2, ARNT2, ASXL1, ATM, ATR, ATRX, AXIN1, AXIN2, B2M, BAD, BAIAP3, BAMBI, BAP1, BAX, BCL2, BCL2A1, BCL2L1, BCOR, BDNF, BID, BIRC3, BIRC7, BMP2, BMP4, BMP5, BMP6, BMP7, BMP8A, BMPR1B, BNIP3, BRAF, BRCA1, BRCA2, BRIP1, CACNA1C, CACNA1D, CACNA1E, CACNA1G, CACNA1H, CACNA2D1, CACNA2D2, CACNA2D3, CACNA2D4, CACNB2, CACNB3, CACNB4, CACNG1, CACNG4, CACNG6, CALML3, CALML5, CALML6, CAMK2B, CAPN2, CARD11, CASP10, CASP12, CASP3, CASP7, CASP8, CASP9, CBL, CBLC, CCNA1, CCNA2, CCNB1, CCNB3, CCND1, CCND2, CCND3, CCNE1, CCNE2, CCNO, CCR7, CD14, CD19, CD40, CDC14A, CDC14B, CDC25A, CDC25B, FAAP24

Column: pone.0290542.s002.xlsx-Sheet1-Unnamed_2
Caption: **S1 Table**  Nanostring PanCancer pathways panel consists of 770 genes.(XLSX)  Click here for additional data file
Genes (100): CDC25C, CDC6, CDC7, CDH1, CDK2, CDK4, CDK6, CDKN1A, CDKN1B, CDKN1C, CDKN2A, CDKN2B, CDKN2C, CDKN2D, CEBPA, CEBPE, CHAD, CHEK1, CHEK2, CHUK, CIC, CLCF1, CNTFR, COL11A1, COL11A2, COL1A1, COL1A2, COL24A1, COL27A1, COL2A1, COL3A1, COL4A3, COL4A4, COL4A5, COL4A6, COL5A1, COL5A2, COL6A6, COMP, CREB3L1, CREB3L3, CREB3L4, CREB5, CREBBP, CRLF2, CSF1R, CSF2, CSF3, CSF3R, CTNNB1, CUL1, CXXC4, CYLD, DAXX, DDB2, DDIT3, DDIT4, DKK1, DKK2, DKK4, DLL1, DLL3, DLL4, DNMT1, DNMT3A, DTX1, DTX3, DTX4, DUSP10, DUSP2, DUSP4, DUSP5, DUSP6, DUSP8, E2F1, E2F5, EFNA1, EFNA2, EFNA3, EFNA5, EGF, EGFR, EIF4EBP1, ENDOG, EP300, EPHA2, EPO, EPOR, ERBB2, ERCC2, ERCC6, ETS2, ETV1, ETV4, ETV7, EYA1, EZH2, FANCA, FANCB, FANCC

Column: pone.0290542.s002.xlsx-Sheet1-Unnamed_4
Caption: **S1 Table**  Nanostring PanCancer pathways panel consists of 770 genes.(XLSX)  Click here for additional data file
Genes (100): FANCE, FANCF, FANCG, FANCL, FAS, FASLG, FBXW7, FEN1, FGF1, FGF10, FGF11, FGF12, FGF13, FGF14, FGF16, FGF17, FGF18, FGF19, FGF2, FGF20, FGF21, FGF22, FGF23, FGF3, FGF4, FGF5, FGF6, FGF7, FGF8, FGF9, FGFR1, FGFR2, FGFR3, FGFR4, FLNA, FLNC, FLT1, FLT3, FN1, FOS, FOSL1, FOXL2, FOXO4, FST, FUBP1, FUT8, FZD10, FZD2, FZD3, FZD7, FZD8, FZD9, GADD45A, GADD45B, GADD45G, GAS1, GATA1, GATA2, GATA3, GDF6, GHR, GLI1, GLI3, GNA11, GNAQ, GNAS, GNG12, GNG4, GNG7, GNGT1, GPC4, GRB2, GRIA3, GRIN1, GRIN2A, GRIN2B, GSK3B, GTF2H3, GZMB, H2AX, H3-3A, H3-5, H3C10, H3C2, H3C8, HDAC1, HDAC10, HDAC11, HDAC2, HDAC4, HDAC5, HDAC6, HELLS, HES1, HES5, HGF, HHEX, HHIP, HMGA1, VEGFD

Column: pone.0290542.s002.xlsx-Sheet1-Unnamed_6
Caption: **S1 Table**  Nanostring PanCancer pathways panel consists of 770 genes.(XLSX)  Click here for additional data file
Genes (100): CXCL8, HMGA2, HNF1A, HOXA10, HOXA11, HOXA9, HPGD, HRAS, HSP90B1, HSPA1A, HSPA2, HSPA6, HSPB1, IBSP, ID1, ID2, ID4, IDH1, IDH2, IFNA17, IFNA2, IFNA7, IFNG, IGF1, IGF1R, IGFBP3, IKBKB, IKBKG, IL10, IL11, IL11RA, IL12A, IL12B, IL12RB2, IL13, IL13RA2, IL15, IL19, IL1A, IL1B, IL1R1, IL1R2, IL1RAP, IL20RA, IL20RB, IL22RA1, IL22RA2, IL23A, IL23R, IL24, IL2RA, IL2RB, IL3, IL3RA, IL5RA, IL6, IL6R, IL7, IL7R, INHBA, INHBB, IRAK2, IRAK3, IRS1, ITGA2, ITGA3, ITGA6, ITGA7, ITGA8, ITGA9, ITGB3, ITGB4, ITGB6, ITGB7, ITGB8, JAG1, JAG2, JAK1, JAK2, JAK3, JUN, KAT2B, KDM5C, KDM6A, KIT, KITLG, KLF4, KMT2C, KMT2D, KRAS, LAMA1, LAMA3, LAMA5, LAMB3, LAMB4, LAMC2, LAMC3, LAT, LEF1, LEFTY1

Column: pone.0290542.s002.xlsx-Sheet1-Unnamed_8
Caption: **S1 Table**  Nanostring PanCancer pathways panel consists of 770 genes.(XLSX)  Click here for additional data file
Genes (100): AFDN, LEFTY2, LEP, LEPR, LFNG, LIF, LIFR, LIG4, LRP2, LTBP1, MAD2L2, MAML2, MAP2K1, MAP2K2, MAP2K4, MAP2K6, MAP3K1, MAP3K12, MAP3K13, MAP3K14, MAP3K5, MAP3K8, MAPK1, MAPK10, MAPK12, MAPK3, MAPK8, MAPK8IP1, MAPK8IP2, MAPK9, MAPT, MCM2, MCM4, MCM5, MCM7, MDC1, MDM2, MECOM, MED12, MEN1, MET, MFNG, MGMT, MLF1, MLH1, MLLT3, MMP3, MMP7, MMP9, MNAT1, MPL, MPO, MSH2, MSH6, MTOR, MUTYH, MYB, MYC, MYCN, MYD88, NASP, NBN, NCOR1, NF1, NF2, NFATC1, NFE2L2, NFKB1, NFKBIA, NFKBIZ, NGF, NGFR, NKD1, NODAL, NOG, NOS3, NOTCH1, NOTCH2, NOTCH3, NPM1, NPM2, NR4A1, NR4A3, NRAS, NSD1, NTF3, NTHL1, NTRK1, NTRK2, NUMBL, NUPR1, OSM, PAK3, PAK5, PAX3, PAX5, PAX8, PBRM1, PBX1, PBX3

Column: pone.0290542.s002.xlsx-Sheet1-Unnamed_10
Caption: **S1 Table**  Nanostring PanCancer pathways panel consists of 770 genes.(XLSX)  Click here for additional data file
Genes (100): PCK1, PCNA, PDGFA, PDGFB, PDGFC, PDGFD, PDGFRA, PDGFRB, PGF, PHF6, PIK3CA, PIK3CB, PIK3CD, PIK3CG, PIK3R1, PIK3R2, PIK3R3, PIK3R5, PIM1, PITX2, PKMYT1, PLA1A, PLA2G10, PLA2G2A, PLA2G3, PLA2G4A, PLA2G4C, PLA2G4E, PLA2G4F, PLA2G5, PLAT, PLAU, PLCB1, PLCB4, PLCE1, PLCG2, PLD1, PML, POLB, POLD1, POLD4, POLE2, POLR2D, POLR2H, POLR2J, PPARG, PPARGC1A, PPP2CB, PPP2R1A, PPP2R2B, PPP2R2C, PPP3CA, PPP3CB, PPP3CC, PPP3R1, PPP3R2, PRDM1, PRKAA2, PRKACA, PRKACB, PRKACG, PRKAR1B, PRKAR2A, PRKAR2B, PRKCA, PRKCB, PRKCG, PRKDC, PRKX, PRL, PRLR, PRMT8, PROM1, PTCH1, PTCRA, PTEN, PTPN11, PTPN5, PTPRR, PTTG2, RAC1, RAC2, RAC3, RAD21, RAD50, RAD51, RAD52, RAF1, RASA4, RASAL1, RASGRF1, RASGRF2, RASGRP1, RASGRP2, RB1, RBX1, RELA, RELN, RET, RFC3

Column: pone.0290542.s002.xlsx-Sheet1-Unnamed_12
Caption: **S1 Table**  Nanostring PanCancer pathways panel consists of 770 genes.(XLSX)  Click here for additional data file
Genes (100): RFC4, RHOA, RIN1, RNF43, RPA3, RPS27A, RPS6KA5, RPS6KA6, RRAS2, RUNX1, RUNX1T1, RXRG, SETBP1, SETD2, SF3B1, SFN, SFRP1, SFRP2, SFRP4, SGK2, SHC1, SHC2, SHC3, SHC4, SIN3A, SIRT4, SIX1, SKP1, SKP2, SMAD2, SMAD3, SMAD4, SMAD9, SMARCA4, SMARCB1, SMC1A, SMC1B, SMC3, SMO, SOCS1, SOCS2, SOCS3, SOS1, SOS2, SOST, SOX17, SOX9, SP1, SPOP, SPP1, SPRY1, SPRY2, SPRY4, SRSF2, SSX1, STAG2, STAT1, STAT3, STAT4, STK11, STMN1, SUV39H2, SYK, TBL1XR1, TCF3, TCF7L1, TCL1B, TET2, TFDP1, TGFB1, TGFB2, TGFB3, TGFBR2, THBS1, THBS4, THEM4, TIAM1, TLR2, TLR4, TLX1, TMPRSS2, TNC, TNF, TNFAIP3, TNFRSF10A, TNFRSF10B, TNFRSF10C, TNFRSF10D, TNFSF10, TNN, TNR, TP53, TPO, TRAF7, TSC1, TSHR, TSLP, TSPAN7, TTK, U2AF1

Column: pone.0290542.s002.xlsx-Sheet1-Unnamed_14
Caption: **S1 Table**  Nanostring PanCancer pathways panel consists of 770 genes.(XLSX)  Click here for additional data file
Genes (30): MAP3K20, NSD2, NSD3, UBB, UBE2T, UTY, VEGFA, VEGFC, VHL, WEE1, WIF1, WNT10A, WNT10B, WNT11, WNT16, WNT2, WNT2B, WNT3, WNT4, WNT5A, WNT5B, WNT6, WNT7A, WNT7B, WT1, XPA, XRCC4, ZBTB16, ZBTB32, ZIC2
